Gene lists read by software from the paper's tables and supplementary files (Rummagene). Names were converted to human gene symbols, whatever the organism studied; row order is not kept.

Genes (38): ABI1, ABL1, ACACB, ACTB, ACTL6B, ADCYAP1, ADH4, ATF2, BMP7, BRPF3, CASR, CHD7, CRIPTO, DPF2, FBP1, FKBP1A, FSHR, GSK3B, HHEX, HTR1E, IGF1R, IYD, LGALS3, MYC, MYO18B, NTRK1, PDLIM5, PPARG, PRKG1, SCG2, SMAD2, SMARCAL1, SST, SUPT3H, TBL1XR1, TG, TGS1, VAT1L
Column: pone.0205295.s004.xlsx-Input-Unnamed_0
Caption: on GeneCards and MalaCards, it was possible to identify that from the 38 genes (**S4 File**)  Varelect analysis output for the 38 genes in the main network identified by STRING DB.(XLSX)  Click here for additional data file

Genes (31): ABI1, ACACB, ACTB, ADCYAP1, ATF2, BMP7, BRPF3, CASR, CHD7, DPF2, FBP1, FKBP1A, FSHR, GSK3B, HHEX, IGF1R, IYD, LGALS3, MYC, NTRK1, PDLIM5, PPARG, PRKG1, SCG2, SMAD2, SMARCAL1, SST, SUPT3H, TBL1XR1, TG, VAT1L
Column: pone.0205295.s004.xlsx-Direct-Unnamed_0

Genes (7): ABL1, ACTL6B, ADH4, CRIPTO, HTR1E, MYO18B, TGS1
Column: pone.0205295.s004.xlsx-Indirect-Unnamed_0

Genes (18): BRAF, EGF, FOS, GNAS, HRAS, NCOA6, NR1H2, NRAS, NTRK1, PPARG, PSMC5, PTEN, RET, THRA, THRB, TPO, TSHB, TSHR
Column: pone.0205295.s004.xlsx-Indirect-Unnamed_1

Genes (107): ABI1, ABL1, ABTB3, ACACB, ACTB, ACTL6B, ADAMTS18, ADCYAP1, ADH4, ANO4, APC, ARMC3, ASB13, ATF2, BARHL2, BMP7, BRD7, BRPF3, CAPN3, CASR, CCDC42, CCDC85C, CHCHD7, CHD7, CHI3L2, CNIH3, CRIPTO, CUX1, CYP11A1, DAPK2, DCHS1, DEPDC7, DLX6, DPF2, DSG2, ELP4, EMX2, ESM1, FBP1, FKBP1A, FOLR1, FSHR, GABRA2, GATA3, GATA4, GSK3B, HHEX, HSF2, HTR1E, HTR7, IGF1R, IYD, KCNE3, KCNK9, LGALS3, LIN7A, LMOD2, MUC20, MYC, MYO18B, MYOZ1, NALCN, NAV3, NPAS3, NTRK1, OPCML, PDLIM5, PDZRN4, PGAM2, PNKD, PNPLA1, POU3F1, PPARG, PRICKLE1, PRKG1, PRSS35, PTPRM, RBM20, RGS17, RGS7, RP1, RSPO2, SCG2, SEMA3E, SLC13A5, SLC16A12, SLC31A2, SLC6A7, SMAD2, SMARCAL1, SPINT1, SST, STK32B, STK33, SUPT3H, TARBP1, TBL1XR1, TFCP2, TG, TGS1, TLL2, TRIM27, TRPC7, UPK1B, VAT1L, ZNF148, ZNF300
Column: pone.0205295.s001.xlsx-108_shared_genes-Symbol
Caption: A total of 108 genes (**S1 File**)  Ensembl gene ID, official symbol and genomic coordinates for the 108 genes shared among all the populations (tab 1) and 38 genes present in the main network identified by STRING DB (tab 2).(XLSX)  Click here for additional data file

Genes (38): ABI1, ABL1, ACACB, ACTG2, ACTL6B, ADCYAP1, ADH4, ATF2, BMP7, BRPF3, CASR, CHD7, CRIPTO, DPF2, FBP1, FKBP1A, FSHR, GSK3B, HHEX, HTR1E, IGF1R, IYD, LGALS3, MYC, MYO18B, NTRK1, PDLIM5, PPARG, PRKG1, SCG2, SMAD2, SMARCAL1, SST, SUPT3H, TBL1XR1, TG, TGS1, VAT1L
Column: pone.0205295.s001.xlsx-genes_main_net_38Genes-Gene_name

Paper: PMC6193631
